Paper: PMC12127631 (part 9 of 12)
Gene lists read by software from the paper's tables and supplementary files (Rummagene). Names were converted to human gene symbols, whatever the organism studied; row order is not kept.

Column: mmc3.xlsx-11-gene
Genes (873): YWHAH, IPCEF1, AUTS2, PGRMC1, AXIN1, TRIOBP, AVEN, BCAS4, CUX1, RETREG1, MBOAT1, URGCP, CRADD, ING5, ABCC5, SKAP2, RGS9, GPD2, PSTPIP2, DIMT1, UBR3, LDAH, SLC25A25, PLEK, NARS2, SLC25A17, ADAM10, ANKRD27, MICAL3, PCCB, LRRC28, MINDY2, PLCG2, LRP1B, CLPB, GPC5, GTPBP2, ANAPC10, DPP6, ANO6, KLHL22, OXR1, RBFOX1, STXBP1, VCL, RYK, MAML1, BICD1, TEP1, ATF1, ACER3, GALNT10, TESK2, TBC1D8, CTNNA1, DNASE1, DSCAM, LIPA, TNRC18, TYK2, FMNL3, PRKCE, ARHGAP35, DEAF1, EIF2AK1, GALC, NCOA4, PHLPP1, DNAJC16, DTNB, SLC17A5, CCSER1, TRAPPC9, ZHX3, BLTP3A, PRKAG2, ABR, METTL8, ODF2, TYW1, PRKCI, TCAIM, QDPR, DRG1, SMIM12, PPP5C, RNF214, UQCC5, BCAS3, TCHP, TEX2, EZH1, FOXK1, TOGARAM1, PEAK1, FCF1, VGLL4, CLIP1, GRID2, SEC24A, SMARCA4, IL3RA, SNX8, TIAM2, METTL16, AGO3, CLYBL, FIG4, CEP104, GNB5, HIVEP3, GALNTL6, KDM2B, TTBK2, PLCB1, DNAJC11, INTS2, PRCP, WDR89, FXN, DHX57, ELMOD3, RCC1, FBXO28, ARHGAP21, PIGU, HLCS, ATXN3, ZHX2, FLNB, TMEM120B, CDH18, COLGALT1, DEPDC5, OPA3, CEP43, ZNF398, CARMIL1, PCGF6, PRR12, NUP188, SLC25A26, ADA2, NR1H2, ZNF506, FILIP1L, NPRL3, TMEM132D, CHP1, AP4E1, NMD3, EEA1, SVIL, SGCZ, ZC3H7B, PTPN9, MEI1, EIF4ENIF1, LIMS1, UBTD2, DDX59, BMERB1, ALMS1, PRPSAP2, CNOT10, RPP38, MRPL45, ABRAXAS2, POR, CPEB3, FAM222B, RUFY1, SUSD1, ASAH1, PPM1L, TTI2, PXK, PALS1, HEATR3, FBXO42, TBC1D32, SCAI, ZNF827, SNX25, ZYG11B, VPS13D, CBR4, USP45, TPK1, ZBTB40, COG7, KLHL7, DNMT3A, PEPD, SBF2, MBTD1, NUBPL, SAMD8, DHX8, FANCD2, TCP11L1, UBXN2A, RANBP10, MRTFB, SLC20A2, MSH2, APTX, PATJ, LIMD1, KDM4B, PARD3B, SGPP1, UEVLD, HMGCL, RNF220, SVIP, MED1, TIMP1, ARHGAP19, BMAL2, CNTNAP2, ARHGAP10, DDX19A, METTL25, NRXN3, DNHD1, TBC1D31, TOP6BL, SETDB1, DENND1A, CLNS1A, ATG13, ZNF385D, KIZ, ENG, CARM1, PARVB, H2AC6, KANSL1L, ASB3, DAPP1, INTS12, LRMDA, DDX19B, ARID3A, ANKS1B, PUDP, ST3GAL3, MT-ATP8, CPSF3, MICAL2, DHX34, BRCA1, ARL17B, TTC27, WDFY1, TAGLN2, TRIO, PALM2AKAP2, TMED8, IGF1R, SESN1, PHACTR4, DAB1, NTAQ1, TP53BP1, RHBDD2, USP49, MT-ND3, ATF7IP2, ZFHX3, ATG10, EHBP1, MAX, CCDC125, GLB1, DLGAP4, SGK3, LIMA1, WDPCP, RDX, SIPA1L3, ST3GAL2, TMEM192, RECK, PTPRT, BCAT1, PCDH15, OSTM1, HSDL2, VPS33A, DRC8, PIGX, BAZ2B, LMF1, MROH1, SNX9, IL12RB1, KLHL24, EGLN3, SNAP29, MAPKBP1, CRYZL1, SUGP1, BAG4, MT-ND4L, RASAL2, CYREN, ZNF586, CTSA, KLHL6, DZIP3, DCAKD, PDXDC1, ZNF302, PLXNC1, PLEKHA5, FBXW8, VWA8, ARMH3, HEATR5B, UAP1, CPNE8, RAD17, CACNA1A, TMEM260, LRRC23, SLC31A1, MAML3, DERA, BICD2, MINK1, EVI5, CTNNA3, APP, CRKL, UBE3D, LARGE1, KIAA1217, CLCN3, FRY, ACOX1, GRK5, CALN1, SMS, ANO10, EML2, RNF121, SPG7, RTN3, SLA2, HELQ, DSE, WDR12, CCDC88A, SYNE1, CDH13, SLC2A13, DHRSX, CNNM2, ZNF44, PMS2, TBC1D1, CHKA, ETFA, XRCC1, TULP4, ST7L, UBE2E2, PDE6D, PHC2, SLC44A2, MGRN1, SCARB2, DRC9, SNTB2, GMEB1, COG4, ADAMTSL1, MRPL48, PTPRK, STX8, SWAP70, ABHD18, RAD51B, PRDM10, LYRM7, CDKN1A, ROBO2, PRKAR1B, EEPD1, MEGF9, RUBCN, SPATS2, ZNF143, GPATCH2, SYNJ1, DSTYK, PAAF1, XPNPEP3, SIMC1, GSAP, WWP2, CEP164, SLC44A1, ACYP2, TERF2, SNX30, LRRC4C, LDLRAD4, ANXA4, RGS10, INTS4, ELOVL6, DOCK9, CSPP1, STK11, CCDC7, POLD3, GON4L, DPH6, RRP12, SNX27, MAP2K5, KATNIP, FAM13A, TUBGCP5, PRKAR2A, CLIC4, ITGAX, ACACA, TOM1L2, EMC10, CRK, CLN6, SGK1, CPLANE1, SLC39A11, RYR2, GOLM2, UTP4, UBN2, RHOT1, ABLIM1, TBC1D5, TANGO2, ECHDC2, ASH2L, MAST4, HIBADH, DPP10, BICRAL, FRMD4B, SAT1, PCCA, CSTPP1, RUFY3, POLR1C, PLXDC2, TMTC2, ITGAE, FRMD4A, MCF2L2, ARMC2, BRF1, MFSD1, RGL1, SLC25A16, TGFB1, NELFA, ZFYVE26, IDE, BRAP, RAP1GAP2, ANKUB1, SIK2, VKORC1L1, PLEKHM3, CCL2, KCNQ5, TRMT61B, TTLL3, AGPAT4, EXOC6B, MARK4, UHRF1, PRMT9, DISC1, NRXN1, EYS, SPAG16, GTF3C2, CCPG1, IFT88, TSC22D1, TNRC6A, CIZ1, SHQ1, VPS35L, TIPIN, MAP3K13, TLK2, ADCY3, L3MBTL3, RAD9A, RNF216, DGLUCY, SLC9A9, NDRG3, ZNF346, INPP5B, DLGAP1, AAMDC, DIS3L, TIAM1, SLC25A20, RCC1L, USP37, SLC35E3, KPNA6, TFDP2, MT-ND2, TRAK1, FOXK2, NUP155, FNTB, HOOK2, KCNIP4, SP1, ACTN1, GCN1, USP32, CCNYL1, RAI1, COMMD1, ZFPM2, CAMK1D, EIF2B3, PLIN3, FGGY, TRIP4, TMCO1, CYFIP1, SNUPN, CSMD1, KSR1, FAM228B, DOP1B, GPHN, VPS53, MAPK8IP3, SLC35F3, SNAP23, PTPRD, WBP2, PDPR, DAAM1, CHD9, RBBP8, CDH12, IFNGR2, CAMTA1, ASAP1, IP6K2, TMEM219, ATP6V1A, PRR14L, SEPTIN1, MTFR1, UBE2O, TAB3, EPB41L2, KLHL8, TANGO6, CROCC, LARS2, MTHFD2L, NDUFAF6, CRYL1, MFN2, PRKG1, AMBRA1, KAZN, UBE4B, PDSS2, TAOK1, BMPR1A, QRICH1, LIN52, TMEM184C, SPIRE1, MTA3, PIN4, LSAMP, SLC45A4, DIS3L2, CCDC57, FYTTD1, RSU1, STYXL1, SPNS1, TTC33, ABCC4, LARP1B, CREBRF, HEATR5A, EXOC7, SUFU, GK5, AGBL1, FARP2, ELMO2, EIF2AK4, MTPN, RAP1B, WBP1L, SCAMP1, NFIC, ILK, SNRPN, FIRRM, STX2, AHCYL2, OSBPL9, CNTN5, WDR41, PHF20, AP1B1, SLC25A37, CCL5, SMYD4, MED24, AGBL4, STMP1, KIAA1328, WIPF2, GNE, R3HDM4, WDR59, PDE4DIP, PRKN, FBXL20, UTP20, TYW1B, UTP6, SIAH1, WARS2, BTBD9, MTHFD1L, TANC2, SHISA5, INTS9, LRSAM1, WSB2, RNF111, GARRE1, MTO1, KCNQ1, PIK3C2A, DMD, CDYL, CYB5R3, IMMP2L, PITPNC1, PPM1D, BTRC, ARSG, SLC25A12, CLEC16A, RAD54L2, OSBPL11, FAM20B, CYSTM1, METTL2B, CDIN1, DLG2, ABL1, MTOR, MYO9A, RUFY2, YJU2B, OST4, STK3, NAALADL2, ATRN, ERCC1, CPQ, IQSEC1, FAM168A, NVL, PIGN, CRTC1, LAT2, BCL2L13, STOM, PECAM1, KIF3B, SLC9D1, HIP1, PKNOX1, NRDE2, EXOC6, MPZL1, ZNF33B, NABP1, HECTD4, TADA2A, KIAA1958, WIPI1, CHST12, MGA, SLC60A2, SMIM20, NFU1, SHLD1, BTD, ADCY9, CAMKK2, KLHL28, MACROD2, ATXN7L1, EYA3, FANCC, IPO11, SCAPER, ZRANB3, ATXN2, ZFY, ARHGEF18, TPD52, ACOT7, THADA, SPATS2L, SLC35F2, FER, ARPC1A, SNX3, TMCO4, DNAAF9, DCAF12, TSC22D3, TSC1, MOB1B, XRCC4, POU2F2, SLC37A3, RDH11, FAM149B1, BBS9, CD36, PDE4A, MSH6, RNF11, KIF16B, NT5C3A, PRR11, GCNT1, TPCN1, ARHGAP12, PTPN18, MICU1, ULK4, TASP1, CREB3L2, RIC8B, MELK, MAGI2, NRG1, SP2, SIL1, FTO, KIF1B, ODC1, PRPSAP1, ANKS1A, RPS6KA2, VRK2, VAV3, DPYSL2, UHRF2, DENND5A, MAST2, AOPEP, ARSB, WWOX, GLE1, SCOC, INPP5A, PGPEP1, ADAM9, BMPR2, FAM193A, FAM135A, WDTC1, MCCC1, DOCK5, MSRA, MYO18A, PDLIM5, SLC38A9, ABL2, XRRA1, MTF1, MLH3, RAB11A, ZNF438, RBMS3, MPP1, TRIM37, BCR, NMRAL1, EEF2K, JAZF1, CTNNBIP1, ARMH4, C2CD3, SYNJ2, PIGL, NDE1, FHIT, GSE1, MTERF1, MRPS22, SLC35D4, MFSD12, ERC1, TRANK1, GPM6A, ASCC1, TTC9C, TBXAS1, ECE1, ERO1B, ZDHHC14, GLA, YJU2, TAF12, ERGIC1, ITPK1, MT-ND6, RAB4A, NF2, TMCC1, MFSD11, SPAST, TAMM41, NBEAL1, ABI2, BACH2, SUMF1, CCDC146, PPARA, PUS7, MMD, PPP2CB, MCU, KNTC1, GABPB2, SNX29, SEC14L1, KIAA0825, SZT2, RAB11FIP3, USP9Y, TOP3A, ZNF675, AEBP2, GRAMD4, SUCLA2, CTNNA2, DPY19L1, MCUR1, TAF1

Column: mmc3.xlsx-12-gene
Genes (2153): PARP6, PPIF, RASA3, LY96, ELF4, ASH1L, PLBD2, ITSN1, ABAT, CBFA2T2, FUCA1, PELI2, TLR1, TNRC6A, SMURF2, SIL1, STAM2, CD84, PLD1, CWC25, FBXL17, CSGALNACT2, KANSL3, CNOT4, KCTD7, LACC1, HIF1A, SHB, OAS3, MGST1, FBXL20, SSH2, PARVG, ANKUB1, HECTD4, TXNRD1, TCP11L1, SHLD2, RIGI, TECPR2, SS18L1, KAT7, SLC2A13, BIRC2, ZNF274, SIAH1, APBB3, IL1R1, SLC38A9, CERK, SAMD8, SH3BP5, CPEB3, RCOR1, ZFP36, ZFY, SMS, RUSC2, ELMOD3, SELENOO, ST18, CHKA, PICALM, STAG2, TLK1, CDK13, FOXN2, WDFY3, STK3, PKNOX1, TOM1, RGL1, MECP2, CLK1, GCNT2, ARSB, ADAM9, NFKBIA, PLEKHO2, SLC1A3, RASSF2, MED14, FAM13A, ZNF516, CLCN6, ZCCHC2, INPP5F, KIAA0930, LONRF1, SLC39A8, WASF2, RAF1, NECAP1, WDR33, IL10RB, IL1RN, UBE2D1, RIN2, RBPJ, DNAJC13, ARID1A, FBXW7, CELF1, RUBCN, STXBP5, CREB5, LILRB2, BAIAP2, MAPK8IP3, MGA, NPHP3, NRP2, RNF13, GXYLT1, PLAGL1, IFT88, CEP350, INPP5A, NFXL1, PTPRM, CLTC, SERTAD2, FGD6, MAN2B1, QSER1, SLC26A11, MANBA, AP2A2, HELZ, YWHAG, RAB1A, ZNF292, RBM6, NAGK, TRIM44, PHC2, SESN1, AAK1, ZBTB17, BANP, NAV1, CHD1, ST3GAL5, MAP3K1, CCNL1, DHRSX, ZNF236, PEAK1, PPARD, LACTB, PPFIBP2, NOTCH2, FLRT2, MED15, FAM168B, RP2, PHF2, RNGTT, FBXL5, JAKMIP2, STAG1, LRP12, RESF1, DIAPH2, INSIG1, HDAC5, TBC1D9B, ATXN3, MON2, DLGAP4, PTPRC, SLC66A2, TPRA1, SGMS2, CCPG1, SLC30A9, TNKS, ZNF207, PLCL1, KMT2D, PPIP5K2, ETV6, AGPS, PPM1L, MAPK8, CHMP3, ATXN1, SCYL2, PLEK, CEP170, ZC3H3, TGIF1, ARID5B, STAT3, SH3RF1, BLTP1, KBTBD2, UBXN11, DNAJC3, SLC9D1, NIBAN2, RELT, KANSL1, USO1, RAB6A, ERBIN, SLC8A1, C3AR1, VPS37B, ENTPD4, RAB20, RPGR, STX7, GGA2, TET2, AVL9, NECTIN2, SMG1, CDC42BPB, SLC49A4, MAP2K3, GMEB2, PGS1, BIRC6, FAF2, DDX3X, CUL3, UBTD2, GRK3, SENP5, SSBP2, ZFAND5, HADHB, SDC2, SOCS6, DCP1A, TTLL4, CYRIA, SLMAP, NAA50, SEL1L, MAPK6, MAP3K5, STK40, SLC9A8, PDE4B, PID1, TGFBR1, MTCL2, DAB2, AMBRA1, BTBD9, MCUB, PDE8A, DENND6A, ACSS2, GSR, CERT1, UBE2J1, POU2F1, ENG, MB21D2, MAN2C1, TLE3, RAB3GAP1, TAOK1, DMXL1, SLAIN2, CST3, WAPL, CTBS, PJA2, PPM1F, RXRA, ARHGEF7, MGLL, ERCC6L2, PTPN12, PCYT1A, WHRN, GAK, MYO9A, FOS, OSBPL8, EREG, SIPA1L3, SLC31A2, HIVEP1, KIAA0232, GBF1, QSOX1, PPP2R2A, ZHX2, CCDC200, EPC2, SLX4IP, SAP130, LMBRD1, EML4, NFKB1, EXOC4, DOCK4, PLSCR1, DCTN4, ANTXR2, FAM135A, MARCKS, GLUL, BMP2K, PIK3CB, LARP4B, CDK8, MYO15B, ELMO1, TMEM38B, ANO10, RHBDF2, NISCH, ATAD2B, CD163, IGF2R, TENT4A, TANK, MOB1B, DUSP1, MAN1A1, CYTH4, TEP1, MTSS1, SMIM14, RB1CC1, RNF2, CD68, DRAM1, ELF1, CDK19, TBC1D22A, ATG5, TAB3, SRPK2, ARHGEF10L, ATL2, DYNC2I1, EHD4, WDR20, SUSD6, TM9SF4, GBE1, ADA2, ZC3H12C, SMAD2, FMNL2, SEMA6B, GOLIM4, ST3GAL1, BTN2A1, SWT1, RGS12, SPG21, INO80D, SETX, SPOPL, FTO, OGA, PCGF3, CTSS, ADAM17, VPS53, ADIPOR2, RNF121, OGDH, RALA, MRTFA, EMILIN2, PLEKHO1, KDM4B, NLN, UTRN, ZNF410, MICU2, DOCK11, TPP1, LPAR1, TNPO3, RBM33, PHLPP1, TRAK1, IGF1R, PXK, SKIL, PIK3C2A, ETNK1, P4HA1, ZNF143, LDLRAD4, ANKRD44, ATG13, SORL1, PRDM1, NPEPPS, SSH1, AP1S2, ATP6V1C1, CRYBG3, ZMYM4, JAZF1, MITF, STX8, ABR, ZNRF2, DOCK7, ADAM28, DISP1, TRIM33, ERO1B, ATF6, HGS, PLCG2, WDR91, IL1RAP, LYST, FNDC3A, NR2C2, SLC60A2, REL, PIAS2, UBE2R2, RNF19B, PTGS1, LONP2, WDR1, CD86, TMEM51, SLC38A6, STXBP3, EEA1, EPB41L3, FYB1, RHEB, QKI, VPS50, SAT1, THEMIS2, SLC41A2, TXNDC11, DAPK1, WARS2, LILRB3, SLC39A11, DENND1A, MEGF9, B3GNT5, DNAAF9, TMCC3, PPM1B, GNB4, EXOC3, N4BP2L2, GGA1, ZNF148, ARHGAP24, RAB5A, ARL15, CAPZA2, FGR, GRAMD4, PCMTD1, ATP13A3, ASPH, CCSER1, RBM47, TLR2, SLC20A2, ATXN7L1, WASHC2C, LRRFIP1, RBM39, TNFAIP2, ARRDC4, PIK3CA, USP4, CRY1, SNX27, UBXN2B, FPGS, KMT5B, PHF21A, ATP8B4, WNT2B, ENOSF1, TRERF1, ARID1B, ALPK1, LYN, GAB2, TMEM127, PPP2R5E, APP, TBC1D9, FAM228B, MTMR9, NBPF14, BACH1, ARHGEF2, SCAF11, WWP2, MED13L, WDFY2, CMTM6, VEGFA, XPO6, NF1, CCR1, ARNT, RBSN, MT-CO1, PPP1R12C, DENND4A, MT-ND2, ZMYM6, AFTPH, TLR4, SERPINB6, NDEL1, APBB1IP, SNX29, NR4A1, NBPF19, CDK14, NRG1, REV1, ATP10D, CLOCK, SPIN1, TSC22D3, SLCO2B1, MDM2, DDX60, KDM3A, EGR2, CHML, VPS41, SZT2, SWAP70, SEPTIN10, SPTLC2, TRIM56, ATP6V0A1, AKIRIN2, MTMR10, CD300A, NABP1, ANKS1A, DUSP6, MAN2A1, CHSY1, TNKS2, ZNF277, ZNF577, APH1B, CD83, CD36, ITGAV, TBL1X, AKAP13, GABARAPL1, CDC73, S100Z, CFLAR, VPS37C, OSBPL1A, KCTD12, CUX1, PLEKHB2, NPC1, TPRG1, IFI44L, MT-ND3, KIAA0319L, NRP1, FAM120B, OSBPL11, SDCBP, CTNNBL1, UBE2E1, FNDC3B, NFE2L2, MAP3K20, TBC1D12, MSRA, PLK3, GPATCH2L, SUCO, CDKAL1, WDR11, EPC1, TDP2, ACSL5, DPYSL2, CDCP1, MAP2K4, ASAP1, FMN1, CXCL8, MARK2, CLN8, FKBP15, RNF149, PARP12, COLEC12, MIOS, SP1, NLRC4, ACIN1, CCNK, MRTFB, HDAC4, SYNJ1, CARMIL1, UPF2, MGAT5, CAMTA1, RNF135, UBR4, FARP2, PLIN2, GNS, TPD52L2, TMED5, ITPR1, CTSD, FPR3, GNA12, CXCL2, TUT7, GIGYF1, PSD3, TMEM87A, KLHL24, KMT2E, COG5, ZNF333, ALOX5, CHFR, P2RX7, HECTD1, TOM1L2, NBPF10, ZMYND8, USP15, AATF, MAP3K7, GOLM2, WDR45B, SIRT1, LYZ, TSC22D1, ZFYVE28, MED27, RPRD1B, RFX2, PECAM1, IL6R, RTN3, SLC36A1, CLMN, BCAS3, ZFP36L1, RNFT1, SLC17A5, GAB3, TAF1, TRIQK, RC3H1, RRN3, ZBED5, HAPSTR1, BRAF, HS2ST1, ARAP1, SH3BP2, WDPCP, EGLN1, OSCAR, KCNQ1, LCORL, UVRAG, RIN3, RAP1GAP2, RRBP1, UBE2E3, TTC7B, CREB1, GIGYF2, PCM1, ITPRIP, LPGAT1, SECISBP2, TPCN1, RNF144B, CRADD, ABL2, ENOX2, NLK, CRTC1, MAP3K14, GPCPD1, ZZEF1, FAM168A, ANXA5, SPECC1L, UMAD1, ZSWIM6, UBAC2, CLCN7, RNF24, EYA3, NEK7, ARHGAP32, MBP, NAPG, RNF216, TFCP2, IL17RA, AGO4, SPRED1, TCF7L2, SDCCAG8, ZXDC, TAOK3, ROCK2, DOP1B, CUEDC1, GCA, ARMH3, TNFRSF21, TNPO1, BNIP3L, ATP2A2, TPM4, CHIC2, DEPDC5, CLCN5, STK24, HPCAL1, ACSL3, CREB3L2, SLC11A2, ANPEP, TASL, LANCL2, UBAP1, TAF13, SND1, REPS2, TTC17, DUSP22, AKAP10, CEBPD, CCDC93, SPG11, TESK2, RNMT, ABHD2, HGSNAT, TGFBR2, PLXNC1, PC, ANXA4, EEPD1, GRN, ZNF331, LHFPL2, IFI44, STX11, CHP1, GNPTG, UBE2K, RRP12, INTS9, NOTCH2NLC, BID, NPL, KCMF1, DYNC1LI2, TLE4, LIMS1, CCDC9, IRAK3, NACC2, TBC1D23, ANKHD1, TBL1XR1, NAB1, CLASP1, CREBBP, PITPNC1, ADK, MXI1, PPP6R2, MBTD1, PHKB, HBEGF, TBK1, DSE, KIDINS220, RNF111, AFF1, CRYL1, PCBD2, PPARG, ZFAT, R3HCC1L, ARB2A, GNAQ, CYBB, MAFG, C6orf62, MOB3A, HOOK3, PIK3AP1, CD44, MPP1, VPS26A, ATP1A1, IFITM10, HIPK2, LILRB1, GSN, PSAP, WASHC4, TRPC4AP, SBF2, SLC25A24, CXCL16, MTMR14, FER, DTNBP1, SIGLEC9, ARL8B, CYP27A1, CBR4, PRKCB, ZNF736, CAPZB, CD300E, NT5C2, BASP1, ERGIC1, NFIC, BBS9, CPPED1, RNF38, USP3, SCARB2, MFSD1, EAF1, PIKFYVE, ITFG1, NR4A3, PUM1, OPN3, SLCO3A1, LONRF3, ELL2, PPP3CA, PILRA, COLGALT1, XYLT1, GPNMB, BCLAF1, TRIP12, VPS39, SRGAP2C, RREB1, TMEM165, SLC27A1, SLC10A7, TULP4, KATNIP, C17orf67, TMOD3, RBM5, PLXNB2, ARFGEF1, AGPAT4, NCEH1, ATP6AP1, SUMF1, ZRANB1, CEPT1, HK1, NUS1, LEPR, JARID2, NEK6, C5AR2, ROCK1, GCLC, CMIP, FLOT1, ELP4, PDK4, AHNAK, GNAI3, COG3, SLC44A1, IQGAP1, MYO1E, MAPK14, RNF169, NCOR2, SLC16A3, DENND4C, ETF1, FPR1, MARK3, TNFSF13B, ERC1, SLC8B1, SERINC1, PRKAG2, OLR1, CTNNB1, MTMR6, ADAM10, RPS6KA1, EP300, RASAL2, UBL3, NSMCE2, MEF2D, HDLBP, TMCC1, PDK1, CYFIP1, RTN1, KMT2C, MAPKBP1, PLXND1, FCGR2B, RABGAP1L, CREBRF, RPS6KC1, CRK, EXT1, IER3, LRCH1, KDM2A, FAM91A1, HK2, TTLL3, SUSD1, ITPR2, ADIPOR1, CPQ, LPXN, ACVR1, PDCD6IP, HCK, CYP1B1, SLC36A4, CAST, SH3KBP1, KDM6B, AFG1L, PHF20L1, LRRFIP2, CUL4A, TAF3, STAB1, RARA, UNK, BCLAF3, MTHFR, DYM, KLF6, MIDN, ILRUN, GPD2, AGAP3, DRAM2, PHF20, ABCC1, ARFIP1, EIF2AK3, TTLL5, PNPLA8, XRCC4, AP3S2, ATXN2, SNX19, FNIP2, NHSL1, SP3, ATG4C, ITGAX, IL3RA, CXXC5, PPP1R15B, AGO3, LRMDA, NFAT5, ACER3, UBE2H, CD58, NBEAL1, MAST2, RCOR3, USP6NL, NCOA3, RAPGEF6, TCF12, PSMD1, SETDB2, SERINC5, TMEM106A, NCKAP1L, CAMSAP2, CLASRP, MIDEAS, MAD1L1, NCOA5, TNFAIP3, STX12, SLC25A25, PPP1R15A, PFKFB3, DDX59, IGSF6, CIITA, ZMYM2, SASH1, LAPTM4A, EPS8, CSNK1A1, NUP214, VCAN, XPR1, VPS37A, PDXDC1, RB1, ATP6V0C, MAP4K3, HYCC2, VMP1, MAML2, FAR1, ACSL4, AHCYL2, PLD3, BABAM2, EPS15, RTN4, DNAJB6, TMEM135, BTG2, SEMA3C, KRAS, ANKRD12, POLR2J3, KIF13B, CBLB, ARRB2, SPIDR, ETS2, VEZT, CLIP4, TNS1, PHACTR4, ME1, ZNF267, SCAMP1, WDFY1, TBC1D15, TTC7A, SAMSN1, ZFHX3, MAP3K2, SFXN3, MEF2A, IFNGR1, GPR183, IL1B, TEX2, KSR1, NPIPB4, PARP14, DNM2, TRIM38, IRF8, DHRS9, ATP2B1, PTAFR, SLC25A13, INF2, PRDM10, PBX3, MERTK, GPAT4, FBXO11, ARID3B, SPART, FRS2, VAPA, ARHGAP27, TAF2, FCHSD2, CAMK2D, PTGER2, NR6A1, NEDD4L, SEPTIN9, ATF2, ARID3A, RGCC, UBE2E2, RELCH, AFF4, FBXO34, TNFRSF1B, PPM1A, RAB2A, TRAF3, CXCL3, UBN2, PKD2, KDM2B, COMMD1, KIF13A, SETD3, CLIC4, RASA1, RYBP, MALT1, DUSP5, WDR37, KIF1B, NCF2, RGS2, NUP98, CACUL1, ABHD12, MGAT1, MYO1F, ARHGEF11, FAM13B, POGZ, GAS7, ANKDD1A, ARHGAP21, TEC, ERMAP, MDM4, SUFU, RAB3GAP2, RNF217, B4GALT5, SNX14, IGF2BP2, CHST15, ACTN1, LRRC8D, CLASP2, SIRPA, B4GALT1, MTHFD2L, OGFRL1, TRIP4, OPHN1, ZDHHC7, TGFBI, RASGEF1B, CYSTM1, TRIM8, CTNNA1, NIPBL, PAN3, RAB12, ZNF407, SFXN5, WDR44, SCAF8, QRICH1, EFL1, CUL1, SMAD4, MLLT10, SREK1, CFDP1, WDR26, IL13RA1, GIT2, TUBB6, TRAPPC9, DENND5A, MXD1, IBTK, CSNK1D, MAFB, GK, AP1G1, DMTF1, ZNF124, WAC, BAZ2B, SORT1, GAB1, SPIRE1, TANGO2, PDPK1, UPP1, WASL, PLA2G7, LDLRAD3, PITPNA, ARRB1, CAB39, NLRP3, NCOA6, SPATS2L, DERA, MAML3, PCCA, RAI14, MOB3B, PIP4K2A, DICER1, PDE4A, PI4K2A, ITGB1, MPEG1, PTGFRN, YIPF4, ANKRD10, PTK2B, DRC8, AQR, TTYH3, TREM1, HECA, LILRB4, NR3C1, DAGLB, NCF1, SH3TC1, GTF2F2, CLIP2, REV3L, GLYR1, TNFAIP8, BRWD3, MSL2, PIK3C3, COP1, AGO2, KLF7, CDYL, ATP2C1, GOLGA4, KIAA0513, SBNO2, LIMD1, ATP6V1H, USP34, MYOF, NRIP3, SLC31A1, COMMD10, SAMHD1, UBE3C, CLK4, SRA1, UNC93B1, RNASE1, ST14, CERS6, KPNA1, SHOC2, MYO9B, ECPAS, ITCH, SLC43A2, LPIN2, RELB, RABEP1, WWC2, TFG, RNF185, CSF1R, NCOA2, TBC1D2, DMXL2, RNF11, TIPARP, TMEM260, PLEC, GLUD1, RAB7B, DENND1B, ZFX, SLC45A4, BAZ1A, PTPN2, PPP4R1, TIMP2, NPTN, ITPK1, PAFAH1B2, LMNA, SECISBP2L, OPA1, MKNK1, IP6K1, ABHD5, ZSCAN5A, SYK, PGGT1B, CCDC91, WDR70, R3HDM2, CPD, RLIM, FLVCR2, PPP1R12B, AREL1, MAP2K1, KLF4, IPMK, ZBTB40, ZCCHC14, ELMO2, AP3B1, MSR1, MAP3K8, USP25, CTSZ, CDK11A, MT-ND1, CAMKK2, TP53BP2, HEATR5B, PTBP3, EPHB2, ABCC5, IFNAR2, HEXB, RAPH1, HAVCR2, SLC7A11, GALNT6, RPS6KA3, RICTOR, PHC3, ARK2N, DISC1, ABCB7, CCDC149, PBRM1, PRKD3, WBP1L, ZNF655, RNF145, MTMR3, USP12, MEF2C, TANC2, KLF11, TFEB, GSAP, AZIN1, LRCH3, HIP1, FSD1L, USP32, PREX1, ACAP2, SRGAP2, SMG6, KDM3B, PPP1CB, TRIM22, TRIB1, FNIP1, DIPK2A, TYK2, C2CD5, MORC3, MLXIP, CMTM7, SPECC1, ARFGEF2, CAPN7, ATP6V0D1, POR, NFX1, GPR107, PSME4, LGMN, KLF3, ZBTB43, NPIPB5, KYNU, ZNF644, MCOLN1, KLHL6, MAPKAPK2, STARD13, YTHDC1, CHMP4B, RAB31, DNMBP, FCAR, ZMIZ1, SPACA6, CENATAC, PCF11, HERC1, ZNF586, RBMS1, MCM9, REPS1, FCN1, EPG5, ACOT9, ATG16L2, GALC, ZYG11B, ABI1, ATXN7, PFKFB4, RALGAPA2, ZFAND3, BTBD7, SNX2, FOSB, CNOT2, NFYC, HERC3, APC, ADCY7, BLTP3A, SLC16A6, MAP3K3, MKLN1, SEC16A, ZNF385A, RUFY1, STRN3, TSC22D2, AKAP8, SPAST, ARMC9, ARHGAP22, VPS8, UBR2, INO80, FMNL3, PACSIN2, TCIRG1, STK17B, PRKCE, RLF, ATF7, SKAP2, DOCK8, ZBTB20, ATP9B, MYO5A, KAT6A, CYTH1, AGFG1, CPEB2, PDE4DIP, TRAPPC8, KLF10, USP47, FRY, SLC39A9, SNX30, TBC1D8, TNRC18, SOD2, RABGAP1, TYW1B, PSTPIP2, UBXN7, DOCK10, ESYT2, FGGY, TNFRSF10B, SLC35F5, ATF3, MCU, TRIM25, GMEB1, WSB1, SERPINB2, CCNYL1, CPM, ZNF44, ABCD3, STRN, KMO, HMGXB3, RCBTB2, AOPEP, QTMAN, KIFC3, NEU3, ABTB3, SRBD1, WDFY4, PAPSS2, TLK2, PLEKHA2, SIK2, RELL1, CTBP2, VAV3, ADGRE2, SETD5, GLG1, COXFA4L3, AQP9, SGK3, SEC24D, SCAF4, MACROH2A1, SYAP1, TRAPPC10, HOOK2, HM13, HTT, GLIPR1, ATP6V1A, PPP3R1, DGCR2, PPP1R12A, SRRM2, PACS2, FEZ2, SIK3, SNX1, ARIH1, TMTC2, C5AR1, PTEN, TMEM131, XAF1, EIF4G3, CPEB4, EIF2AK2, KDM6A, SEC24B, CLIP1, BRD10, EZH1, RNF130, PLCB1, GRB2, TET3, BCL6, AHRR, MYO18A, HSD17B4, ITGB8, TUBGCP2, FGD4, PPIL2, SMC5, SIPA1L2, NDST1, XPNPEP1, HS3ST1, SFSWAP, ZNF609, ERCC6, PLA2G4A, NUDT3, PHACTR1, GNB1, ZNF438, LPP, CTNND1, UBR5, MARF1, SIPA1L1, FAM20C, METRNL, NSF, TMEM170B, PPP1R21, ZNF638, ARID5A, KAT6B, EVI5, PRPF3, ATG14, EGR1, USP9X, RNPEP, FOXO1, ZFC3H1, FBXO42, SLC7A8, RANBP9, TUBGCP3, VTI1A, RERE, MBNL2, ABCA1, SNTB1, LAIR1, HERC4, PTPN1, MDFIC, RFX3, GLB1, EXOC1, SPOP, ARHGAP5, NSMAF, CTSL, NSRP1, SSBP3, ZNF804A, ANKMY1, FCGR2A, LPCAT2, SMURF1, ITPRID2, LRRK2, OSBPL9, MT-ND5, RSRC1, ARHGAP18, PSEN1, NCOA1, NCOR1, UGGT2, RIPK1, PPP6R3, VAC14, STYXL1, GASK1B, TDRD7, DAP, CUL5, SGMS1, STX5, SETD2, METTL25, FCHO2, BMPR2, SAMD4B, BRD4, HSPBAP1, SP100, MAPKAP1, THBS1, EHBP1L1, MADD, WIPF2, IRF2, BTRC, GNA15, PPIL4, CORO1C, PEX14, MYCBP2, UBE4B, RAP1GDS1, BLVRB, PI4KB, ASAH1, TRA2B, WASHC5, IRAK2, ARHGAP10, SLC37A2, APPBP2, MILR1, FOXO3, KLHDC10, RHOQ, ZEB2, TMEM140, CSF3R, TPK1, ANXA1, SH2B3, TENT4B, PLEKHM3, UBE2W, ZNF654, PHLDA1, WNK1, DDX3Y, HBP1, CD109, DCAF6, PHIP, DCAF1, ARID4A, KANSL1L, UBASH3B, LRRK1, TNRC6B, PTBP2, GAS2L3, DUSP10, SNX24, ITGA5, ATP11A, MS4A7, SPEN, ADPGK, CAMSAP1, ADAP2, ST8SIA4, LCP2, NUMA1, RAP2A, FAM219A, ULK4, TRIO, CCDC88A, APLP2, SNX9, UST, PLAA, GALNT2, CSF2RA, ANKRD17, DIP2B, GATAD2B, INSR, MTF1, ZBTB21, TBXAS1, KPNA4, SLC15A3, CEBPB, RIC1, SLC11A1, PPTC7, PPFIA1, LCOR, TBC1D5, PRKCD, PNPLA6, AZI2, ADCY9, FLI1, DCAF5, XIAP, ALCAM, APOBR, ANKRD11, EMP1, UTY, SNX8, PUM2, BLTP3B, TCF4, MRC1, WTAP, USP8, IFRD1, ZCCHC7, JAK2, TCF25, FCGRT, FAM193A, PLEKHM2, WIPI1, FAM53B, LGALS9, IQGAP2, CLEC5A, IQSEC1, PKN2, LATS2, HIPK1, ZNF710, IVNS1ABP, GALNT7, ZDHHC20, PLA2G4C, SPPL3, L3MBTL4, RIT1, CPNE8, MED13, CLEC7A, CD9, MMP19, RAB7A, SLC23A2, XRN2, ACSL1, VSIR, CHCHD3, CCNT2, ASXL2, ST7L, PLAUR, CPT1A, CHM, MICU1, SGK1, NBAS, HNRNPLL, FOSL2, ABHD6, TOP1, SH3GLB1, TNS3, SHTN1, SLC16A10, PAK1, RPS6KA2, P2RX4, CHD9, NEMF, ARSG, ANKRD28, MBD5, HDAC8, PDSS2, SVIL, PDE7A, SRC, LDLR, ODR4, LUC7L, PELI1, DDX60L, TMEM65, YPEL5, PLXDC2, LIPA, BICRAL, NDRG1, MT-ATP8, TFEC, PIK3R5, AGO1, XPO7, CHD2, NFKBIZ, FOXJ3, DPYD, MMP24OS, GTPBP2, ATP6V1D, FAM193B, TSPAN3, ST3GAL2, KAT8, ARFGAP3, CSNK1G1, TRPM7, MEIKIN, RUFY3, KDM7A, CWF19L2, ACP5, CD14, GPATCH8, DOCK5, SYNJ2, MX1, GSK3B, ERP44, USP24, AMPD3, HMBOX1, EEIG2, CAMK1D, RAPGEF2, EPSTI1, UBE3A, SAP30BP, OXSR1, CLN3, YPEL2, TACC1, SLC6A6, ELL, FOXN3, WDR7, AHCTF1, AGTPBP1, MFSD12, ZNF75D, MYADM, SS18, GOSR1, YJU2B, MGRN1, GPBP1L1, GRINA, TBC1D14, KCNE1, NUMB, VOPP1, SMCHD1, MROH1, SLC25A37, TMEM164, PPP2CA, VPS13C, TRPS1, RAB5C, SH3GL1, PAFAH1B1, TIAM1, WWP1, FHAD1, CCNH, BTAF1, PHAF1, RALGAPB, YTHDF3, E2F3, IL15, ACTR3, JAK1, VPS35L, NR4A2, BTG1, DOCK2, TRAPPC11, MAP2K5, RHOT1, BCAT1, RABGEF1, GAPVD1, EFTUD2, ARHGAP6, CLEC16A, NAMPT, PCNX4, ICAM1, IRF2BP2, ABL1, CPVL, SLC12A6, TENT5A, IST1, STX18, SEC31A, RIPK2, HMOX1, MACF1, SOS2, CYB5R4, PCSK5, SCFD1, NAIP, SGPL1, ITSN2, ZSWIM8, SLC22A15, RNPC3, STAT2, DHX34, ZFYVE26, ARHGAP26, CSAD, KDM4C, ARHGAP17, RARS2, CTSB, IL6ST, PDE1B, ZNFX1, MBNL1, ETV3, PIAS1, RASGRP3, COL23A1, ELF2, GALNT1, MAPK1, MX2, SLC4A8, SMAP1, ZNF33A, ABCC3, TBC1D1, SETD7, SAMTOR, ECD, LRP1, BBX, KLHL2, PYGL, BIN3, FRMD4B, GPATCH2, PARVB, RUNX1, ST3GAL6, SH3BGRL, PDGFC, ZMIZ2, PCNX1, CYTIP, N4BP1, ATP11C, ZDHHC17, SPRED2, SNX13, RAB28, IKBKB, AHR, LENG8, IFNGR2, CCNY, PTPRE, ARHGAP31, CNTLN, ZFAND6, DENND4B, RAB11FIP1, GATAD2A, RASSF3, STX6, PAPSS1, ATG7, FUBP3, HEATR5A, PI4KA, ZNF592, NPLOC4, ANO6, GLIPR2, PLEKHM1, PDLIM5, MAFF, RYK, TTBK2, ARID2, SPAG9, STK10, CHST11, KIF16B, FAM107B, COPA, MCTP1, UBE2D3, MAP4K4, NSUN3, SRCAP, SPPL2A, DTNA, EFR3A, INPP5B, TNFRSF1A, SRGAP2B, RILPL2, PIP5K1C, MT-ND4L, STX4, MRAS, ZFYVE16, ACVR2A, SIGLEC1, NFIL3, PACC1, STAT6, NRIP1, ANKFY1, ATP6V1B2, VPS13B, VDR, PGD, CBL, SCO2, DIS3L2, TENT2, HIPK3, TFE3, DOT1L, FUCA2, PER1, ACAD10, CTIF, SENP2, PARP4, CTTNBP2NL, PRR14L, MINK1, CYRIB, BRWD1, ARRDC3, FOXP1, GNA13, DNAJB12, NR1D2, APPL2, USP40, IFNAR1, TSC1, RAPGEF1, ATP11B, FRYL, YEATS2, GDAP2, DNAJC5, FEM1C, SLC5A3, JMJD1C, ARHGAP25, ATP10A, RAB10, SULF2, PTPN9, NRF1, PTPRJ, FBXO38, PHACTR2, PALS1, PRDM4, POLK, KLF9, TRA2A, MCL1, DOCK1, ATRN, ARHGAP12, NFKBID, VPS13D, UBR3, C9orf72, RAB8B, TFPI, ALDH1A2, DYRK1A, SERPINB8, SPI1, FIG4, GPR137B, FBXW11, SESTD1, TYMP, HNMT, STK38L, STXBP1, VRK2
